Gene lists read by software from the paper's tables and supplementary files (Rummagene). Names were converted to human gene symbols, whatever the organism studied; row order is not kept.

Genes (17): VEGFA IL4 IL6 IL1RN IL18 MMP9 TIMP1 TNFRSF1B IL15 KITLG IL2 IL17A IL7 IL10 CCL2 IL5 IL3
Column: v1.xml-Table_2-Biomarker; v1.xml-Table_3-Unnamed_0

Genes (20): CCL2 CXCL8 IL15 IL6 TIMP1 IL18 VEGFA TNFRSF1B CSF2 IL5 MMP9 CRP IL2 IL3 ICAM1 IL10 KITLG IL7 IL4 IL17A
Column: v1.xml-Table_5-Unnamed_0

Paper: PMC7121920
